Gene lists read by software from the paper's tables and supplementary files (Rummagene). Names were converted to human gene symbols, whatever the organism studied; row order is not kept.

Genes (22): AKR1A1, BGLAP, CACNA2D3, CNTN5, CRP, CTF1, ETS2, HTATIP2, IGDCC4, IGF2R, KDR, KLK14, LRP1B, MAN1A2, MICB, NELL1, PDE4D, SAT2, SELENOS, SLC5A8, STX7, TNFRSF11B
Column: 12885_2023_11669_MOESM1_ESM.docx-0-Exposure
Caption: proteins for causal relationships with CRC outcomes (Figs. 1, 2 and 3 and Table **S1**)  Supplementary Material 1

Paper: PMC10696874
